Paper: PMC3614454
Source: Rummagene, which extracts columns of genes from supplementary tables. Genes are given as human symbols even where the study used another organism, and not in the table's order.

Column: 1746-1596-8-44.nxml--Gene_symbol
Caption: Nonetheless, they included several genes that have a known function in lung biology (Table **1**)  Top 20 biomarkers in the GEP-HN-LS test classification algorithmSFTPA2SFTPBSFTPCNKX2-1CTSEC4BPAKRT14S100A7KLK7HSPA2HPCES1SERPINA1APOC1LMO3TGM1PLEK2EPHX1
Genes (18): SFTPA2, C4BPA, SFTPC, TGM1, SFTPB, LMO3, KLK7, S100A7, EPHX1, NKX2-1, SERPINA1, CTSE, CES1, APOC1, KRT14, PLEK2, HSPA2, HP
